Gene lists read by software from the paper's tables and supplementary files (Rummagene). Names were converted to human gene symbols, whatever the organism studied; row order is not kept.

Genes (60): CXCR3 NOLC1 CBLB NFAT5 BAX EVI5 IL23R IL12RB1 HIF1A IL17F IFNGR2 TNFSF14 CD160 DPP4 CDC37 FUS IL2RB ANXA6 IL12RB2 CTPS1 NOP16 LTA RANBP1 TLR4 IRF1 CCDC86 ITGA4 IER3 UBXN8 PIGT CA2 SMAD2 SLC16A1 HSPH1 REL CCL5 DSE PIK3IP1 ABTB3 GPR87 MAK16 ANTXR2 NME1 FASLG CCL20 UCHL3 TGFBR2 SLC5A3 AHI1 MALT1 MYC HPRT1 SLC44A1 IKZF3 RNF125 DUSP5 TBX21 WDR4 LYAR IL4I1
Column: 41467_2017_1571_MOESM7_ESM.xlsx-Supp_Table_5-Supplementary_Data_5_Up_and_down-regulated_genes_in_IL-10_TH17_clones_compared_to_IL-10_TH17_clones
Caption: IL-10 has a pivotal role in regulation of both innate and adaptive immunity3**5**  Supplementary Data 5

Genes (59): LDHA IL2 MALT1 RGS2 DUSP5 IGSF3 CD6 AHR IL3 NFIL3 NAMPT IFNGR2 CCL3 IL1R1 RPS25 CTLA4 ANTXR2 CTPS1 SLAMF1 CCL5 CCR4 CD7 FASLG NOTCH1 IFNG NETO2 STAT6 AHI1 CD226 IL22 KLF5 STAT1 IRF1 REL RORC IL23R SOCS3 GZMB CXCR3 GK IL17F EPSTI1 TBX21 TNFSF14 CCL4 NFATC3 IRF8 SLC6A4 LEF1 PRDM1 HSPH1 NTRK2 EGR3 ABTB2 STAT4 CBLB CSF2 CCR6 TGFB1
Column: 41467_2017_1571_MOESM5_ESM.xlsx-Supp_Table_3-Supplementary_Data_3_Up_and_down-regulated_genes_in_TH1_17_cells_compared_to_TH17_cells
Caption: We identified 60 genes differentially expressed in TH1/17 cells vs. TH17 cells with **3**  Supplementary Data 3

Genes (21): CCL4 IL23R STAT1 CCR6 IL3 STAT5B RGS2 RORC IL17A B2M CXCR3 EPSTI1 TBX21 IL10 CCL5 STAT3 GZMB CCL3 CSF2 IFNG STAT5A
Column: 41467_2017_1571_MOESM10_ESM.xlsx-Supp_Table_8-Supplementary_Data_8_List_of_qPCR_primers
Caption: AM1931, SuperScript VILO master mix (catalog number 11755050), TaqMan preAmp master mix (catalog number 439112**8**)  Supplementary Data 8

Genes (409): SLC66A3 AHR MAPK11 NFATC2 EVI5 CTLA4 PIGT NTRK1 NFAT5 SLC6A12 IL12RB1 PGD RFFL DENR IL23A EGR2 UCHL1 PA2G4 IRAG2 TCEA3 RAB37 PRDM1 S100A2 RGS2 P2RX6 KCTD11 P2RX3 FOXP3 PDE3B REL INTS13 PFKM CBLB TIMP2 FAS SLC35D2 VEGFA SLC16A1 RORA IL12A IL1R2 ZEB1 MAFF MYC SOCS2 JUN IL5 NETO2 ZNF768 CD160 FKBP4 MKI67 CELF2 SLC6A9 CD226 ANKRD37 FOXO3 TLR9 MAMLD1 EGR1 IL10RA IL7R CCR8 HAVCR2 TXNIP IL33R DFFA STAT1 IRF3 ID2 GZMB GPR87 PAK1IP1 TGFBR2 IL22 SLC6A6 MAPK12 IFNB1 ZGPAT IKZF5 IL3 SLC3A2 RNF125 ODF1 UCHL3 PNPT1 PLAC8 TLR4 ICAM1 HMGCS1 IRF7 TNFAIP3 CSF2RB IRF9 CCR6 TNF STAT5A LIF SYTL2 RUNX1 B2M GBP3 ANGPTL4 MYL6 CCL20 NFKBIA UBXN8 TGFB3 IRF5 IL6 ICOS TIMM21 PANX1 SEPHS1 IL1R1 BATF OSM LAG3 IL27 TLR8 ALG14 ERAP1 PRKACB SLC16A14 HLA-E CXCR3 KIF2C CXCR6 CTPS1 KLHL5 RSAD2 TNFSF14 TLR6 FOXO1 GATA3 LTA ETS1 YWHAG KLF5 CCL4 TUFM ABTB2 SMAD4 CCDC86 ITGAL TLR2 ACD NOTCH1 DNAJC12 ZNF165 STAT6 SLC6A4 TIGIT HLA-DQB1 SLC44A1 COL15A1 ASAP1 MAPK1 IL27RA TLR5 EOMES BAG6 HPGDS IRAK3 MAPK13 TOB1 IRF1 CXCL8 GAPDH SLC25A28 RGS1 RNF128 RAVER1 BCL6 HS3ST3B1 NFATC3 PTEN HDAC4 FAM110C MAF HPGD FUS TGFBR3 TNFSF9 IL4 BEND5 DHRS9 IL9 GK HECW2 RORC RPS25 TLR10 COXFA4L3 IL2RA GPR85 CCDC3 NFATC1 CCR2 ITGA3 TGFB2 UCK2 IL23R SGK1 KLF2 IFNG CDK6 SMAD2 LDHA FLT1 HIF1A CXCL16 TRAF6 FNIP2 MAK16 TGFBR1 IL11RA HPRT1 IKZF3 LAMP1 STAT3 IKZF4 IKZF1 IGSF3 IFNGR2 DSE ENTPD1 PPIF MYOF FGD2 AKAP13 TGFB1 TBX21 ABTB3 IL12RB2 ANXA6 CARD6 KLF7 ANTXR2 SMAD7 THUMPD2 RPL3 NFATC4 JAK2 AQP2 EPS15L1 TOX2 PSMD3 HLF SLC39A6 HSPH1 ATM IKZF2 CD7 CCR9 PIK3IP1 WDR75 RNF111 MTSS1 AKAP12 CD24 KLF11 CA2 FAAH2 P2RX2 PDCD1 MAPK14 TNFSF13B BCL2 KLF3 TLR3 CCR5 CCR1 EXOC2 PPID PDE9A EMP1 ABCG1 P2RX5 FOS SEPTIN1 LEF1 HLA-DMA PLCH2 CXCR5 APBA1 IL17A IRF8 HMOX1 ERRFI1 INSM1 STAT2 ANKRD22 GZMK SELL IL1RN EPSTI1 C2CD4A KLHL24 AHI1 SOCS3 STAT4 HBEGF IL2RB ARG2 NOP16 WDR4 FAM13A PTRH2 CCND2 MT1E SLC7A3 SGTB MAP3K5 LYAR SMAD3 IL15RA OSBPL10 CSF2 CCL5 SH3GL3 IL4I1 PDPN NFIL3 C1GALT1C1 RANBP1 ITGA4 TLR7 PTP4A3 IL33 TLR1 BAX RUNX2 GNG4 CD5 NAPSA IER3 COL6A3 P2RX4 IL21R IL13 NOLC1 MALT1 IL10 IL21 NTRK2 CD6 KCNQ1 IFNAR1 P2RX7 CDKN2D ECE2 SLC43A3 TLE4 SLC5A3 CDC37 SMURF1 EGR3 RRAD ADM ALG8 IL24 IL17F PALLD TOLLIP ODC1 TNFRSF10D IL2 IL31 SOX2 ZNF83 CSGALNACT1 GZMA SLC35F5 HMMR CASP3 TC2N ADA2 P2RX1 HILPDA C11orf21 TCF7 MYB CCL3 CCR4 ZEB2 CDO1 DPP4 SLAMF1 TMEM273 HELLS MAL SLC1A4 CD274 ZC3H12C IFNLR1 CT45A5 CD27 NR3C1 CXCL13 SAP30 CXCL10 NME1 ACTB TNFRSF9 FASLG DUSP5 SOCS1 NAMPT
Column: 41467_2017_1571_MOESM3_ESM.xlsx-Supp_Table_1-Supplementary_Data_1_Gene_list_of_the_HuTH17_CodeSet
Caption: cytokine staining of blood CD4+ T cells and identified distinct populations of IFN-γ co-producing TH**1**  Supplementary Data 1

Genes (16): LAG3 IL22 CASP1 CCL4 CSF2 CXCL3 GZMB LGALS3 IL3 TBX21 ICOS IL7R IRAG2 STAT4 CCL5 CCL3
Column: 41467_2017_1571_MOESM4_ESM.xlsx-Supp_Table2-Supplementary_Data_2_The_presence_of_murine_and_human_TH_cell_signature_genes_in_nCounter_CodeSet_HuTH17
Caption: Murine TH17 cells generated with TGF-β3/IL-6 or IL-1/IL-6/IL-**2**  Supplementary Data 2

Paper: PMC5693957
